Gene lists read by software from the paper's tables and supplementary files (Rummagene). Names were converted to human gene symbols, whatever the organism studied; row order is not kept.

Genes (18): ALKBH5 FTO HNRNPA2B1 IGF2BP2 IGF2BP3 METTL14 METTL16 METTL3 RBM15 RBM15B RBMX WTAP YTHDC1 YTHDC2 YTHDF1 YTHDF2 YTHDF3 ZC3H13
Column: DataSheet_1.docx-3-m6A
Caption: reads from all the samples were uniquely mapped to the chicken reference genome ( **Supplementary Table S1**)  Click here for additional data file

Paper: PMC9072629
